Paper: PMC9013913
Source: Rummagene, which extracts columns of genes from supplementary tables. Genes are given as human symbols even where the study used another organism, and not in the table's order.

Column: opth-16-1127.nxml--Causative_Genes_Identified
Caption: undetected. The most common genes and their frequency in our cohort are summarised in **Table 3**  Frequency of Genes Identified During Genetic TestingABCA4BEST1USH2ACRB1MFRPRHOBBS1BBS9CHMCNGA3CRXCSPP1EYSIFT2INPP5EFSCN2MT-ND5MT-TL1NMNAT1PEX7PRPF8PRPS1RGRRP1RP1L1RPGRSPATA7Disease-causing variant not identified
Genes (25): ABCA4, BBS1, BBS9, BEST1, CHM, CNGA3, CRB1, CRX, CSPP1, EYS, FSCN2, INPP5E, MFRP, MT-ND5, NMNAT1, PEX7, PRPF8, PRPS1, RGR, RHO, RP1, RP1L1, RPGR, SPATA7, USH2A
